Paper: PMC7736212
Source: Rummagene, which extracts columns of genes from supplementary tables. Genes are given as human symbols even where the study used another organism, and not in the table's order.

Column: v1.xml-Table-Gene_Symbol
Genes (15): CERT1 COL12A1 COL14A1 COL1A1 COL1A2 COL2A1 COL5A2 COL7A1 FN1 HSPG2 POMGNT2 SEL1L THBS1 THBS2 TNC
